Paper: PMC10148843
Gene lists read by software from the paper's tables and supplementary files (Rummagene). Names were converted to human gene symbols, whatever the organism studied; row order is not kept.

Column: 41598_2023_33872_MOESM4_ESM.xlsx-Table_S3-Unnamed_2
Caption: Supplementary Information 4
Genes (210): AARS1, ABCF2, ABHD14B, ACACA, ACSL3, ACSL4, ACTG1, ACTR1A, ACTR3, AHNAK, AHNAK2, AHSG, AIFM1, ALB, ALDOA, ANXA1, ANXA2, APOL2, ARG1, ARHGEF2, ATAD3A, ATP13A1, ATP1A1, ATP2A2, ATP2B1, AZGP1, BCAP31, CAD, CALML5, CANX, CASP14, CAT, CD44, CDK1, CHMP4B, CLPX, CLTC, CNOT12, COL6A3, COPA, COPB2, COPG1, COX20, CPAP, CPT1A, DBI, DCTN1, DLD, DSC1, DSG1, DSP, DYNC1H1, DYNC1I2, DYNC1LI2, EDIL3, EEF2, EIF4G1, EPRS1, EXOC1, FAF2, FASN, FLG2, FLNA, FLNC, FRYL, G6PD, GART, GCC2, GCN1, GFPT2, GGCT, GNG12, GSDMA, GSN, HADHA, HLA-A, HNRNPM, HRNR, HSD17B10, HSP90AA1, HSP90AB1, HSP90B1, HSPA5, HSPA8, HSPA9, HSPB1, HYOU1, IARS2, IGF2BP2, IGF2BP3, IGL, ILK, ITGA3, ITGB1, JUP, KBTBD8, KIF3B, KIF5B, KPLCE, KPRP, KRT1, KRT10, KRT13, KRT14, KRT16, KRT17, KRT2, KRT31, KRT4, KRT5, KRT77, KRT78, KRT80, KRT85, KRT86, KRT9, LDHA, LIMA1, LMNA, LRRC59, LTF, MAP1B, MAP2K2, MAP2K3, MAP4, MAPKAP1, MBOAT7, MCM6, MCM7, MPRIP, MSH6, MSN, MTHFD1, MTOR, MVP, MYH9, MYL6, MYLK, MYO18A, MYO1C, MYO1D, MYO5A, MYO9B, NCLN, NFAT5, NUP160, NUP205, NUP93, OPA1, PC, PCBP1, PDHB, PFKP, PHB2, PKM, PKP1, PLEC, POLR2C, PPFIBP1, PRPF6, PSMC2, PSMC3, PSMD2, PTPN23, PYGB, RAC1, RAD18, RAN, RICTOR, RPL13, RPL28, RPL4, RPL7, RPS11, RPS18, RPS25, RPS3, RPS3A, RRBP1, RUVBL1, SEC16A, SERPINB12, SLC25A11, SLC25A5, SLC35B2, SMC4, SPTBN1, SVIL, TAGLN2, TARDBP, TEX264, TGM1, THRAP3, TJP1, TJP2, TLN1, TPI1, TPM3, TUBA1B, TUBB4B, TUBB6, UBA52, UQCRC1, VCL, VIM, WDR59, YBX1, YWHAB, YWHAQ, YWHAZ

Column: 41598_2023_33872_MOESM13_ESM.xlsx-Table_S12-Unnamed_2
Caption: proteins commonly found in all three groups, including RICTOR, mTOR, and MAPKAP1 (Supplementary Table **12**)  Supplementary Information 13
Genes (100): AARS1, ACLY, ACTG1, ACTN4, AHNAK, AHNAK2, ALDOA, ANXA1, ARCN1, ARHGEF2, ATP5F1A, CAD, CCT2, CCT5, CCT6A, CFL1, CLTC, CNOT12, COPA, COPG1, CTTN, DCTN1, DYNC1H1, DYNC1I2, EEF1A1, EEF2, EIF6, ENO1, EPRS1, EXOC4, FASN, FHOD1, FLNA, FLNC, G6PD, GAPDH, GART, GCN1, GSN, HNRNPK, HNRNPM, HNRNPU, HSP90AB1, HSP90B1, HSPA5, HSPA8, HSPB1, HSPD1, IDH1, IDH2, ILK, KANK2, KIF5B, KRT1, KRT10, KRT14, KRT9, LDHA, LIMA1, LMNA, MAP1B, MAP4, MAPKAP1, MPRIP, MTHFD1, MTOR, MVP, MYH9, MYL6, MYO1C, PKM, PLEC, PRKDC, PSMC2, RACK1, RAI14, RAN, RICTOR, RPL11, RPL13, RPL28, RPL4, RPL7, RPS11, RPS14, RPS18, RPS3, RPS3A, RUVBL1, TARDBP, TCP1, TLN1, TPM3, TUBA1B, TUBB, TUBB4B, TUBB6, TUFM, UBA52, VIM

Column: 41598_2023_33872_MOESM8_ESM.xlsx-Table_S7-Unnamed_2
Caption: two distinguishable phenotypes, motile and nonmotile, using mass spectrometry. AP-MS experiments were performed using U8**7**  Supplementary Information 8
Genes (147): ABCF2, ABHD14B, ACACA, ACSL3, ACSL4, ACTR1A, ACTR3, AHNAK2, AHSG, AIFM1, ALDOA, ANXA1, APOL2, ARHGEF2, ATAD3A, ATP13A1, ATP1A1, ATP2A2, ATP2B1, AZGP1, BCAP31, CANX, CD44, CDK1, CHMP4B, CLPX, CLTC, CNOT12, COL6A3, COPA, COPB2, COPG1, COX20, DBI, DLD, DYNC1H1, DYNC1LI2, EDIL3, EEF2, EIF4G1, EXOC1, FAF2, FASN, FLNC, FRYL, G6PD, GART, GFPT2, GNG12, GSN, HLA-A, HSD17B10, HSP90AA1, HSP90AB1, HSP90B1, HSPA5, HSPA9, HYOU1, IARS2, IGF2BP2, IGF2BP3, IGL, ILK, ITGB1, KBTBD8, KIF3B, KIF5B, KRT13, KRT31, KRT4, KRT85, LDHA, LIMA1, LRRC59, LTF, MAP2K2, MAP2K3, MAP4, MAPKAP1, MBOAT7, MCM6, MCM7, MSH6, MSN, MVP, MYL6, MYLK, MYO18A, MYO1C, MYO5A, MYO9B, NCLN, NFAT5, NUP160, NUP205, NUP93, OPA1, PCBP1, PDHB, PFKP, PHB2, PKP1, POLR2C, PPFIBP1, PRPF6, PSMC2, PSMC3, PSMD2, PTPN23, PYGB, RAC1, RAD18, RAN, RPL13, RPL28, RPL4, RPL7, RPS11, RPS25, RPS3, RPS3A, RRBP1, RUVBL1, SEC16A, SERPINB12, SLC25A11, SLC25A5, SLC35B2, SMC4, SPTBN1, SVIL, TAGLN2, TARDBP, TEX264, TJP1, TJP2, TLN1, TPM3, TUBA1B, TUBB4B, TUBB6, UQCRC1, VCL, WDR59, YBX1, YWHAB, YWHAQ

Column: 41598_2023_33872_MOESM12_ESM.xlsx-Table_S11-Unnamed_2
Caption: conditions were selected, compared, and shown in the volcano plot (Fig. 6D, Supplementary Table **11**)  Supplementary Information 12
Genes (842): AAK1, AARS1, ABCE1, ABCF3, ABI1, ABLIM3, ABR, ACACA, ACBD3, ACLY, ACSL4, ACTA1, ACTG1, ACTN1, ACTN4, ACTR1A, ACTR1B, ACTR2, ADD1, ADD3, AFG2A, AFG2B, AHNAK, AHNAK2, AHSA1, AIMP1, AIMP2, AIP, AK1, AK2, AK4, AKAP10, AKAP11, AKAP9, ALDH18A1, ALDH1A3, ALDOA, ANKHD1, ANXA1, ANXA11, ANXA2, ANXA5, ANXA7, AP1B1, AP2A1, AP2B1, AP2M1, AP3B1, AP3D1, AP3M1, AP3S1, API5, APOL2, APPL1, APRT, ARCN1, ARF1, ARF5, ARF6, ARFGAP1, ARFGAP2, ARFGAP3, ARFGEF2, ARFGEF3, ARFIP1, ARHGAP1, ARHGAP17, ARHGAP35, ARHGEF1, ARHGEF2, ARHGEF6, ARHGEF7, ARL1, ARMC9, ARPC4, ASNS, ASS1, ATG2A, ATG3, ATG5, ATIC, ATP5F1A, ATP5F1B, ATP6V1A, ATP6V1B2, ATP6V1H, ATXN10, ATXN2L, AVL9, BABAM1, BAG3, BAG6, BAX, BICC1, BID, BTF3, CACYBP, CAD, CALD1, CALU, CAMK2D, CAMK2G, CAND1, CAP1, CAPG, CAPN1, CAPN2, CAPNS1, CAPZA1, CAPZB, CARM1, CAST, CAVIN3, CBR1, CCDC22, CCDC88A, CCT2, CCT3, CCT4, CCT5, CCT6A, CCT7, CCT8, CDC37, CDC42BPA, CDC42BPB, CDK1, CDK5, CDK5RAP3, CEP170, CFL1, CIAO2B, CKAP5, CLASP1, CLIC1, CLIC4, CLINT1, CLTA, CLTC, CNN2, CNOT1, CNOT10, CNOT12, CNOT2, CNOT3, CNOT7, COL1A1, COL1A2, COL6A3, COPA, COPB1, COPB2, COPE, COPG1, COPS2, COPS4, COPS6, COPS7A, COPZ1, COPZ2, CORO1B, CORO1C, CORO2B, CPNE1, CPNE3, CSE1L, CSTB, CTNNA1, CTNND1, CTPS1, CTSB, CTTN, CTTNBP2NL, CUL4B, CYFIP1, CYRIA, DARS1, DBNL, DCTN1, DCTN2, DDX1, DDX17, DDX39A, DDX3X, DDX46, DIAPH1, DIAPH2, DNAAF5, DNAJB1, DNAJC7, DNM1, DNM1L, DNM2, DNMBP, DOCK10, DOCK7, DPYSL2, DPYSL4, DRG2, DST, DTYMK, DUSP3, DYNC1H1, DYNC1I2, DYNC1LI1, DYNC1LI2, DYNLRB1, ECHDC1, ECPAS, EDC4, EEF1A1, EEF1B2, EEF1D, EEF1G, EEF2, EHBP1L1, EHD1, EHD2, EHD3, EHD4, EIF2A, EIF2B3, EIF2B4, EIF2S1, EIF3A, EIF3C, EIF3E, EIF3F, EIF3L, EIF4A1, EIF4E, EIF4ENIF1, EIF4G1, EIF4G2, EIF4G3, EIF5, EIF5B, EIF6, ELOB, ELOC, ENO1, EPRS1, ERC1, ETF1, ETFA, EXOC1, EXOC3, EXOC4, EXOC5, EXOC6B, EXOC7, EXOC8, FAM114A1, FAM114A2, FAM120A, FASN, FDXR, FEN1, FHOD1, FKBP10, FKBP15, FKBP4, FLII, FLNA, FLNC, FN1, FRYL, FUBP3, FXR1, G3BP1, G3BP2, G6PD, GAK, GALK1, GANAB, GAPDH, GAPVD1, GART, GBE1, GBF1, GCN1, GET3, GET4, GFPT1, GFPT2, GGA1, GGA2, GIGYF2, GIT1, GIT2, GLRX3, GMPPA, GMPS, GOPC, GPS1, GRB10, GSDMD, GSDME, GSN, GSTK1, GTPBP1, GUK1, H1-4, H1-5, H2AC20, H2AZ2, H2BC13, H3C15, H4C1, HDAC7, HDLBP, HERC4, HGH1, HK2, HNRNPA2B1, HNRNPK, HNRNPM, HNRNPU, HOMER3, HOOK3, HP1BP3, HSD17B10, HSP90AA1, HSP90AB1, HSP90B1, HSPA5, HSPA8, HSPA9, HSPB1, HSPB6, HSPB8, HSPD1, HTRA1, HUWE1, IARS1, IDH1, IDH2, IFI16, IGBP1, IGF2BP2, IGF2BP3, ILK, INF2, IPO5, IPO7, IPO9, IQGAP1, IRAK1, IRGQ, IST1, KANK2, KHDRBS1, KHSRP, KIAA1217, KIF13B, KIF5B, KLC1, KLC2, KLC4, KPNA6, KPNB1, KRT1, KRT10, KRT14, KRT2, KRT9, L3HYPDH, LAP3, LARS1, LDHA, LDHB, LGALS1, LGALS3, LIMA1, LIMS1, LMAN1, LMNA, LMO7, LONP1, LPIN1, LRBA, LRCH3, LRRC40, LRSAM1, LYPLA2, LZTFL1, MACF1, MAGED2, MAP1A, MAP1B, MAP1S, MAP2K1, MAP2K2, MAP3K20, MAP3K7, MAP4, MAP4K4, MAP7D1, MAPK3, MAPKAP1, MAPRE1, MAT2A, MATR3, MCM4, MCM7, MICAL1, MIF, MLST8, MMS19, MOCS3, MPRIP, MSTO1, MTHFD1, MTOR, MVK, MVP, MYD88, MYH14, MYH9, MYL12A, MYL6, MYO18A, MYO1B, MYO1C, MYO1D, MYO5A, MYO9B, NAMPT, NAP1L1, NAP1L4, NAPA, NASP, NCKAP1, NCKIPSD, NDRG1, NDRG3, NECAP2, NEK9, NFKB1, NFKB2, NIBAN1, NIBAN2, NOB1, NONO, NPLOC4, NPM1, NR3C1, NSF, NTPCR, NUBP2, NUDC, NUP214, NUP88, NUP93, OPTN, OTUB1, OXSR1, P4HA2, P4HB, PABPC1, PABPC4, PACS1, PAFAH1B3, PAICS, PAK2, PARK7, PARP1, PARP4, PARVA, PATL1, PCBP1, PCBP2, PCMT1, PCYT1A, PDCD6IP, PDIA3, PDIA6, PDLIM1, PDLIM7, PDXDC1, PELO, PFKL, PFKM, PFKP, PFN1, PFN2, PGAM1, PGK1, PGLS, PHGDH, PI4KB, PIK3C3, PITPNB, PKM, PKN1, PLEC, PLIN3, PLS3, PMVK, PNO1, POLR2B, PPFIA1, PPFIBP1, PPIA, PPP1R7, PPP2R1A, PPP4R1, PPP6R1, PRDX1, PRDX5, PRDX6, PRKAA1, PRKAR1A, PRKAR2A, PRKCA, PRKDC, PRKRA, PRPF31, PRRC1, PSD3, PSMA1, PSMA5, PSMC1, PSMC2, PSMC3, PSMC4, PSMC5, PSMC6, PSMD1, PSMD11, PSMD13, PSMD14, PSMD2, PSMD3, PSMD5, PSMD6, PSME1, PSME2, PSME3, PTBP1, PTPN11, PTPN12, PTPN23, PTRHD1, PUM1, PXN, PYCR3, QKI, RAB13, RAB14, RAB1A, RAB1B, RAB2A, RAB3GAP1, RAB3GAP2, RAB5C, RAB6A, RAB7A, RABGAP1, RAC2, RACK1, RAF1, RAI14, RAN, RANGAP1, RAPH1, RARS1, RELA, RELB, RELCH, RHOC, RIC8A, RICTOR, RIN1, RIPK2, RIPOR1, RNH1, ROCK2, RPA2, RPA3, RPL10, RPL10A, RPL11, RPL12, RPL13, RPL13A, RPL14, RPL15, RPL17, RPL18, RPL18A, RPL19, RPL21, RPL22L1, RPL23, RPL23A, RPL24, RPL26L1, RPL27, RPL27A, RPL28, RPL3, RPL30, RPL31, RPL32, RPL34, RPL35, RPL35A, RPL36, RPL37A, RPL4, RPL5, RPL6, RPL7, RPL7A, RPL8, RPL9, RPLP0, RPLP1, RPLP2, RPRD1A, RPRD1B, RPS10, RPS11, RPS12, RPS13, RPS14, RPS15, RPS15A, RPS16, RPS17, RPS18, RPS19, RPS2, RPS20, RPS24, RPS26, RPS27L, RPS3, RPS3A, RPS4X, RPS6, RPS6KA3, RPS7, RPS8, RPS9, RPSA, RSU1, RTCB, RTN4, RUFY1, RUVBL1, RUVBL2, S100A10, S100A11, S100A6, SAR1A, SAR1B, SCFD1, SCYL1, SDCBP, SDSL, SEC13, SEC16A, SEC22B, SEC23A, SEC23IP, SEC24C, SEC24D, SEC31A, SEPTIN11, SEPTIN7, SEPTIN9, SERPINH1, SFPQ, SH3GL1, SH3GLB1, SH3GLB2, SHC1, SHOC2, SLFN5, SMC2, SNAPIN, SND1, SNTB2, SNX1, SNX12, SNX2, SNX3, SNX5, SNX6, SNX8, SNX9, SORBS3, SPAG9, SPART, SPTAN1, SPTBN1, SQSTM1, SRP54, SRP68, SRP72, SRR, SRSF3, SSH3, STAT1, STAT2, STAT3, STAT6, STAU1, STXBP1, SUCLG1, SUGT1, SVIL, SYAP1, SYNJ2, TAB1, TAGLN2, TARDBP, TBC1D2, TBC1D23, TBC1D4, TBC1D8B, TBC1D9B, TBCB, TBK1, TCP1, TGM2, THUMPD3, TIGAR, TIMP1, TJP1, TJP2, TKT, TLN1, TMED10, TMEM263, TNC, TNPO1, TNS3, TOM1, TOMM34, TPD52L2, TPM4, TPP1, TRADD, TRIM3, TRIM56, TRIO, TRIOBP, TRIP10, TRIP11, TRIP13, TRMT112, TSC1, TSC2, TSG101, TSN, TUBA1A, TUBA1B, TUBA1C, TUBA4A, TUBB, TUBB2A, TUBB3, TUBB4B, TUBB6, TUBB8, TUBG1, TUBGCP2, TUBGCP3, TUFM, TWF1, TWF2, UACA, UAP1L1, UBA1, UBA2, UBA5, UBA52, UBA6, UBAP2L, UBE2D2, UBE2M, UBE2O, UBE2V1, UBE2V2, UBE2Z, UBL4A, UBQLN1, UBR4, UBXN6, UCHL1, UCHL3, UCK2, UFC1, UFL1, UFM1, UGP2, UNC45A, UPP1, USO1, USP14, USP5, VAC14, VARS1, VASP, VAT1, VCL, VCP, VCPIP1, VIM, VPS11, VPS13C, VPS16, VPS37A, VPS4A, VPS4B, VPS51, VPS52, WARS1, WASHC4, WASHC5, WDR11, WDR13, WNK1, XPO1, XRCC5, XRCC6, YARS1, YBX1, YKT6, YWHAB, YWHAE, YWHAG, YWHAH, YWHAQ, YWHAZ, ZC3HAV1, ZFP36L1, ZNG1A, ZYX

Column: 41598_2023_33872_MOESM3_ESM.xlsx-Table_S2-Unnamed_2
Caption: Since we observed that mTORC**2**  Supplementary Information 3
Genes (156): AARS1, AARS2, ABCF2, ACSL3, ACTG1, AHNAK, AHSG, AIFM1, ALB, ALDOA, ANXA2, APOL2, ARG1, ARHGEF2, ATAD3A, ATP2A2, ATP5F1A, AZGP1, BCAP31, CAD, CALML5, CAP1, CASP14, CAT, CDK1, CLPX, CLU, COA3, COPA, COPG1, CPAP, CPT1A, CTSB, DBI, DCTN1, DPM3, DSC1, DSG1, DSP, DYNC1I2, EEF1A1, EEF2, EIF4G1, EPRS1, FABP5, FAF2, FASN, FHOD1, FLG2, FLNA, G6PD, GAPDH, GART, GCC2, GCN1, GGCT, GSDMA, GSN, H3C15, HADHA, HADHB, HNRNPH2, HNRNPM, HRNR, HSP90AA1, HSPA5, HSPA8, HSPB1, HYOU1, IARS2, IDH2, IDH3A, ILK, ITGA3, JUP, KANK2, KIF14, KIF5B, KPLCE, KPRP, KRT1, KRT10, KRT13, KRT14, KRT16, KRT17, KRT2, KRT5, KRT6C, KRT77, KRT78, KRT80, KRT86, KRT9, LDHA, LMNA, MAP1B, MAP2K2, MBOAT7, MCM7, MPRIP, MTHFD1, MTOR, MYH9, MYLK, MYO1D, NFAT5, NUP93, PC, PHB1, PHB2, PKM, PLEC, PLGRKT, PPFIBP1, PSMC2, RAD18, RAN, RICTOR, RPL11, RPL13, RPL28, RPL7, RPS11, RPS14, RPS18, RPS3, RPS3A, RRBP1, S100A11, SERPINB12, SERPINB3, SFN, SPRR2A, SSBP1, TARDBP, TGM1, TGM2, TGM3, THRAP3, TIMM50, TMSB4X, TPI1, TPM3, TUBA1A, TUBB, TUBB6, TUFM, UBA52, UQCRC1, VCL, VDAC1, VIM, YWHAG, YWHAQ, YWHAZ

Column: 41598_2023_33872_MOESM7_ESM.xlsx-Table_S6-Unnamed_2
Caption: each pair of conditions are represented as volcano plots (Fig. 4B,C, Supplementary Tables 5, **6**)  Supplementary Information 7
Genes (73): AARS1, ACSL4, ACTG1, AHNAK, ALB, ANXA1, ANXA2, ARG1, ATP1A1, CAD, CALML5, CASP14, CAT, CPAP, CPT1A, DCTN1, DSC1, DSG1, DSP, DYNC1I2, EPRS1, FLG2, FLNA, GCC2, GCN1, GGCT, GSDMA, HADHA, HNRNPM, HRNR, HSP90AB1, HSPA8, HSPA9, HSPB1, ITGA3, JUP, KPLCE, KPRP, KRT1, KRT10, KRT14, KRT16, KRT17, KRT2, KRT5, KRT77, KRT78, KRT80, KRT85, KRT86, KRT9, LMNA, MAP1B, MPRIP, MTHFD1, MTOR, MYH9, MYO1C, MYO1D, PC, PKM, PKP1, PLEC, RICTOR, RPS18, TGM1, THRAP3, TPI1, TUBA1B, TUBB4B, UBA52, VIM, YWHAZ

Column: 41598_2023_33872_MOESM6_ESM.xlsx-Table_S5-Unnamed_2
Caption: U87MG cells cultured under three different conditions: serum starvation (ST), serum activation (ACT), and AZD80**5**  Supplementary Information 6
Genes (119): AARS1, ABCF2, ACSL3, ACTG1, AHNAK, AHSG, AIFM1, ALB, ALDOA, ANXA2, APOL2, ARG1, ARHGEF2, ATAD3A, ATP2A2, AZGP1, BCAP31, CAD, CALML5, CASP14, CAT, CDK1, CLPX, COPA, COPG1, CPAP, CPT1A, DBI, DCTN1, DSC1, DSG1, DSP, DYNC1I2, EEF2, EIF4G1, EPRS1, FAF2, FASN, FLG2, FLNA, G6PD, GART, GCC2, GCN1, GGCT, GSDMA, GSN, HADHA, HNRNPM, HRNR, HSP90AA1, HSPA5, HSPA8, HSPB1, HYOU1, IARS2, ILK, ITGA3, JUP, KIF5B, KPLCE, KPRP, KRT1, KRT10, KRT13, KRT14, KRT16, KRT17, KRT2, KRT5, KRT77, KRT78, KRT80, KRT86, KRT9, LDHA, LMNA, MAP1B, MAP2K2, MBOAT7, MCM7, MPRIP, MTHFD1, MTOR, MYH9, MYLK, MYO1D, NFAT5, NUP93, PC, PHB2, PKM, PLEC, PPFIBP1, PSMC2, RAD18, RAN, RICTOR, RPL13, RPL28, RPL7, RPS11, RPS18, RPS3, RPS3A, RRBP1, SERPINB12, TARDBP, TGM1, THRAP3, TPI1, TPM3, TUBB6, UBA52, UQCRC1, VCL, VIM, YWHAQ, YWHAZ

Column: 41598_2023_33872_MOESM11_ESM.xlsx-Table_S10-Unnamed_2
Caption: mTORC2 interactomes of H4 and U87MG cells were elucidated (Supplementary Fig. 2F; Supplementary Table **10**)  Supplementary Information 11
Genes (298): AARS1, ACADVL, ACLY, ACO1, ACOT7, ACSL1, ACSL3, ACSL4, ACTB, ACTN4, ACTR1A, ACTR2, ACTR3, AGPS, AHCY, AHNAK, AHSA1, ALB, ALDH18A1, ALDH1A3, ALDOA, ANXA1, AP3B1, ARHGEF2, ARPC1B, ASNS, ASPH, ASS1, ATAD3A, ATL3, ATP1A1, ATP2A2, ATP5F1A, ATP5F1B, ATP5F1C, ATP6V1A, ATP6V1B2, ATXN2L, CAMK2D, CAVIN1, CCT2, CCT3, CCT4, CCT5, CCT6A, CCT7, CCT8, CDK1, CDK5, CKAP4, CLTC, COPA, COPB1, COPB2, COPG1, CORO1B, CTSB, CYB5R3, CYFIP1, DARS1, DBN1, DCD, DCTN1, DDX19A, DDX21, DDX39A, DDX3X, DDX5, DHCR7, DHX30, DHX9, DKC1, DLD, DPM1, DPYSL2, DSC1, DSG1, DSP, DYNC1H1, DYNC1LI1, EDIL3, EEF1A1, EEF1G, EEF2, EIF2B5, EIF3A, EIF3B, EIF3I, EIF3L, EIF4A1, ENO1, EPRS1, ESYT1, ETFA, FAF2, FAM120A, FARSA, FARSB, FASN, FBL, FEN1, FKBP8, FLG2, FLII, FLNA, FSCN1, FXR1, G6PD, GANAB, GAPDH, GART, GBE1, GCN1, GFPT1, GNAI2, GNL2, GPI, GSDME, GSN, H2BC17, HADHA, HADHB, HK2, HNRNPF, HNRNPH1, HNRNPM, HNRNPU, HRNR, HSP90AB1, HSP90B1, HSPA5, HSPA8, HSPA9, HSPB1, HSPD1, HYOU1, IARS1, IARS2, IDH1, IDH2, IGF2BP3, ILF3, IQGAP1, JUP, KARS1, KPNB1, KPRP, KRT1, KRT10, KRT14, KRT16, KRT5, KRT6C, KRT9, KTN1, LARS1, LDHA, LDHB, LMAN1, LMNA, LONP1, LRPPRC, LRRC47, LUZP1, MAP1B, MCM4, MCM5, MCM7, MLEC, MPRIP, MTHFD1, MTOR, MVP, MYBBP1A, MYH9, MYO1B, MYO1C, MYO1D, MYO5A, MYO6, MYOF, NAA15, NAMPT, NARS1, NAT10, NDUFA10, NONO, NOP56, NOP58, NPEPPS, NSF, OXCT1, PABPC1, PC, PCK2, PDCD6IP, PDHB, PDIA3, PFKM, PFKP, PGAM5, PGK1, PGM2, PHB1, PHB2, PHGDH, PKM, PLEC, POLR2B, PPAT, PPFIBP1, PRKCA, PRKDC, PRPF6, PSMC1, PSMC4, PSMC5, PSMD2, PSMD3, PYGB, RAB3GAP1, RAB3GAP2, RACK1, RAD50, RARS1, RBBP4, RBM28, RICTOR, RNH1, RPL10A, RPL13, RPL14, RPL15, RPL18A, RPL3, RPL4, RPL5, RPL6, RPL7, RPL7A, RPL8, RPN1, RPS13, RPS2, RPS27A, RPS3, RPS3A, RPS4X, RPS6, RPS8, RPS9, RRBP1, RSL1D1, RTCB, RUVBL1, SCAMP3, SEC61A1, SERPINH1, SF3B3, SFXN1, SFXN3, SGPL1, SHMT2, SLC25A13, SLC25A3, SLC25A5, SMC2, SND1, SPTLC1, SQSTM1, STAT1, SYNCRIP, TARDBP, TBCD, TCP1, TFRC, TPM3, TUBA1B, TUBA1C, TUBA4A, TUBB, TUBB3, TUBB4B, TUFM, UAP1L1, UGDH, UMPS, UPF1, UQCRC1, VARS1, VCP, VDAC1, VDAC2, VIM, WARS1, WDR1, XRCC5, YARS1

Column: 41598_2023_33872_MOESM5_ESM.xlsx-Table_S4-Unnamed_2
Caption: were identified in the ACT eluate than in the ST and AZD eluates (Fig. **4**)  Supplementary Information 5
Genes (86): AARS1, AARS2, ACSL1, ACSL4, ACTG1, AHNAK, ALB, ANXA1, ANXA2, ARG1, ATP1A1, CAD, CALML5, CASP14, CAT, CPAP, CPT1A, DCTN1, DNAJC10, DSC1, DSG1, DSP, DYNC1I2, EPRS1, FLG, FLG2, FLNA, GAPDH, GCC2, GCN1, GGCT, GSDMA, HADHA, HNRNPM, HRNR, HSP90AB1, HSPA8, HSPA9, HSPB1, ITGA3, JUP, KPLCE, KPRP, KRT1, KRT10, KRT14, KRT16, KRT17, KRT2, KRT33A, KRT5, KRT6C, KRT72, KRT77, KRT78, KRT80, KRT82, KRT85, KRT86, KRT9, LMNA, MAP1B, MPRIP, MTHFD1, MTOR, MYH9, MYO1C, MYO1D, PC, PDZD8, PKM, PKP1, PLEC, POLR2B, RICTOR, RPS18, S100A9, TGM1, TGM3, THRAP3, TPI1, TUBA1B, TUBB4B, UBA52, VIM, YWHAZ

Column: 41598_2023_33872_MOESM9_ESM.xlsx-Table_S8-Unnamed_2
Caption: with active mTORC2 and consequently dissociated after mTORC2 inactivation or vice versa (Supplementary Table **8**)  Supplementary Information 9
Genes (125): AARS2, ABCF2, ABHD14B, ACACA, ACTR1A, ACTR3, AHNAK, AHNAK2, ANXA2, ARG1, ATP13A1, ATP2B1, CALML5, CANX, CASP14, CAT, CD44, CHMP4B, CLTC, CNOT12, COL6A3, COPB2, COX20, CPT1A, DCTN1, DLD, DSC1, DSG1, DSP, DYNC1H1, DYNC1LI2, EDIL3, EPRS1, EXOC1, FLG2, FLNC, FRYL, GAPDH, GCC2, GFPT2, GGCT, GNG12, GSDMA, GSN, HADHA, HLA-A, HRNR, HSD17B10, HSP90B1, HSPA8, IGF2BP2, IGF2BP3, IGL, ITGB1, KBTBD8, KIF3B, KPRP, KRT1, KRT14, KRT16, KRT17, KRT2, KRT31, KRT4, KRT5, KRT6C, KRT78, KRT9, LIMA1, LMNA, LRRC59, LTF, MAP2K2, MAP2K3, MAP4, MAPKAP1, MCM6, MPRIP, MSH6, MSN, MTHFD1, MVP, MYH9, MYL6, MYO18A, MYO1D, MYO5A, MYO9B, NCLN, NUP160, NUP205, OPA1, PC, PCBP1, PDHB, PFKP, PKM, POLR2C, PRPF6, PSMC3, PSMD2, PTPN23, PYGB, RAC1, RICTOR, RPL4, RPS18, RPS25, RUVBL1, SEC16A, SLC25A11, SLC25A5, SLC35B2, SMC4, SPTBN1, SVIL, TAGLN2, TEX264, TGM3, TJP1, TJP2, TLN1, WDR59, YBX1, YWHAB

Column: 41598_2023_33872_MOESM2_ESM.xlsx-Table_S1-Unnamed_2
Caption: label-free quantitative proteomic analysis and reported 309 proteins proximally associated with RICTOR (Supplementary Table **1**)  Supplementary Information 2
Genes (306): AARS1, AARS2, ABCF2, ACLY, ACOT9, ACSL3, ACSL4, ACTG1, ACTN1, ACTN4, ACTR1A, ACTR3, AHNAK, AHNAK2, AIFM1, AKR1B1, ALB, ALDOA, ANXA2, AP2A1, APOL2, ARG1, ARHGEF2, ARL8B, ASPH, ATAD3A, ATP1A1, ATP2B1, ATP5F1A, ATP6V1B2, AZGP1, BCAP31, BLOC1S3, CAD, CALD1, CALR, CAMK2D, CASP14, CCT3, CCT4, CCT6A, CCT7, CCT8, CHMP4B, CLPX, CLTC, CMPK1, CNOT12, COPA, COPB1, COPG1, CPAP, CPT1A, CSTA, CTSB, CTSD, CTTN, CYFIP1, CYRIA, DCTN1, DDX21, DHCR7, DHX9, DLD, DNAJC10, DPM3, DPYSL2, DSG1, DSP, DYNC1H1, DYNC1I2, EDIL3, EEF1A1, EEF1D, EEF2, EIF3A, EIF3B, EIF4G1, EIF6, ENO1, EPRS1, ERLIN2, EXOC4, FAF2, FARSB, FASN, FLG, FLG2, FLNA, FLNC, FXR1, G6PD, GAPDH, GART, GCC2, GCN1, GFPT1, GNG12, GPD2, GRB10, GSDMA, GSN, H1-4, H1-5, HADHA, HADHB, HDLBP, HK1, HK2, HNRNPA2B1, HNRNPH1, HNRNPK, HNRNPM, HNRNPU, HSD17B10, HSP90AA1, HSP90AB1, HSP90B1, HSPA5, HSPA8, HSPA9, HSPB1, HSPD1, HSPE1, HYOU1, IARS1, IARS2, IDH1, IDH2, IDH3A, IGF2BP2, IGF2R, ILK, IQGAP1, JUP, KIF3B, KIF5B, KPLCE, KPRP, KRT1, KRT10, KRT14, KRT16, KRT17, KRT5, KRT6C, KRT77, KRT78, KRT8, KRT80, KRT86, KTN1, LAMP1, LARS1, LDHA, LDHB, LIMA1, LMAN1, LMNA, LMNB2, LONP1, LRPPRC, MAP1B, MAP4, MAPKAP1, MBOAT7, MCM6, MLST8, MPRIP, MSN, MTHFD1, MTOR, MVP, MYH9, MYL6, MYO18A, MYO1C, MYO1D, MYO1E, MYO5A, MYO6, MYOF, NAA15, NCCRP1, NCEH1, NCLN, NDUFS1, NFAT5, NIBAN1, NSDHL, NSF, NSUN2, NUP205, P4HB, PC, PCBP1, PDHB, PDIA3, PDIA4, PELO, PFKP, PFN2, PHB1, PHGDH, PKM, PLEC, PLGRKT, POF1B, PRDX1, PRKCA, PRKDC, PSMA1, PSMA5, PSMB6, PSMC2, PSMD2, PSMD3, PYGB, RAB21, RAB3GAP1, RAB3GAP2, RACK1, RAI14, RARS1, RDH11, RICTOR, RNH1, RPL11, RPL28, RPL3, RPL4, RPL6, RPL7, RPL7A, RPN1, RPS11, RPS14, RPS18, RPS25, RPS3A, RPS5, RPS8, RRP12, RUVBL1, SEC16A, SEC22B, SEC61B, SEPTIN9, SFN, SFXN3, SLC25A11, SLC25A3, SLC25A5, SLC7A5, SMC4, SND1, SNRPF, SPRR1A, SPRR2A, SPTBN1, SRPRB, SRSF1, SSBP1, STAT1, SVIL, TAGLN2, TALDO1, TARDBP, TCP1, TFRC, TGM1, TGM2, TGM3, TIMM50, TLN1, TMED10, TMSB10, TMSB4X, TPI1, TPM3, TPM4, TUBA1B, TUBB, TUBB3, TUBB4B, TUBB6, TUFM, UAP1L1, UBA52, UCHL1, UNC45A, UPF1, UQCRFS1, USO1, VARS1, VCP, VDAC2, VIM, WDR1, XPOT, YBX1, YWHAB, YWHAE, YWHAG, YWHAQ, YWHAZ

Column: 41598_2023_33872_MOESM10_ESM.xlsx-Table_S9-Unnamed_2
Caption: cells were compared and are shown in the volcano plot (Fig. 5D; Supplementary Table **9**)  Supplementary Information 10
Genes (1295): AAK1, AARS1, ABCE1, ABHD14B, ABI1, ACADVL, ACAT1, ACBD3, ACIN1, ACLY, ACO1, ACO2, ACOT7, ACSL1, ACSL3, ACSL4, ACTB, ACTC1, ACTN1, ACTN4, ACTR1A, ACTR2, ACTR3, ACY1, ADD1, ADH5, ADSL, ADSS2, AGPS, AHCY, AHCYL1, AHNAK, AHNAK2, AHSA1, AIFM1, AIMP1, AIP, AK1, AK2, AK3, AK4, AKAP12, AKR1A1, AKR1B1, AKR1C1, AKR7A2, ALCAM, ALDH18A1, ALDH1A3, ALDH3A2, ALDOA, ALDOC, ALYREF, AMPD2, ANP32A, ANP32B, ANP32E, ANXA1, ANXA11, ANXA2, ANXA4, ANXA5, ANXA6, ANXA7, AP2A1, AP2B1, APEH, APEX1, API5, APLP2, APOO, APP, APRT, ARCN1, ARF1, ARF4, ARFGAP1, ARFGAP2, ARFIP1, ARHGAP1, ARHGDIA, ARHGEF2, ARL3, ARL6IP5, ARPC1B, ARPC2, ARPC3, ARPC4, ARPC5, ASNS, ASPH, ASS1, ATAD3A, ATG3, ATIC, ATOX1, ATP1A1, ATP1B3, ATP2A2, ATP2B1, ATP5F1A, ATP5F1B, ATP5F1C, ATP5F1D, ATP5ME, ATP5MF, ATP5MG, ATP5PB, ATP5PD, ATP5PF, ATP5PO, ATP6V1A, ATP6V1B2, ATP6V1C1, ATP6V1D, ATP6V1E1, ATP6V1F, ATP6V1G1, ATXN2L, BAG2, BAG3, BAG6, BAIAP2, BANF1, BASP1, BAX, BCAT1, BCCIP, BID, BIN1, BLMH, BLVRA, BLVRB, BOLA2, BSG, BTF3, BZW1, BZW2, C12orf57, C1QBP, CACYBP, CAD, CALD1, CALM3, CALR, CALU, CAND1, CANX, CAP1, CAPG, CAPN1, CAPN2, CAPNS1, CAPRIN1, CAPZA1, CAPZA2, CAPZB, CARS1, CARS2, CAST, CAV1, CAVIN1, CBR1, CBR3, CBX3, CC2D1A, CC2D1B, CCAR2, CCDC124, CCDC6, CCDC86, CCS, CCT2, CCT3, CCT4, CCT5, CCT6A, CCT7, CCT8, CD276, CD2AP, CD44, CD59, CDC37, CDC42, CDC42EP4, CDC5L, CDH2, CDK5, CDK5RAP3, CDKN2AIP, CDV3, CEBPB, CEP170, CFL1, CFL2, CHCHD2, CHCHD3, CHMP4B, CHMP5, CHP1, CHTOP, CISD2, CKAP4, CKAP5, CLASP1, CLIC1, CLIC4, CLINT1, CLIP1, CLPP, CLTA, CLTC, CLU, CMPK1, CNDP2, CNN2, CNOT12, CNOT3, CNPY2, CNPY3, COA3, COA6, COASY, COL6A3, COPA, COPB1, COPB2, COPE, COPG1, COPS3, COPS4, COPS6, COPS8, COPZ1, CORO1B, CORO1C, COTL1, COX20, COX4I1, COX5A, COX5B, COX6B1, CPNE1, CPNE3, CPOX, CPT1A, CRK, CRKL, CRYZ, CS, CSDE1, CSE1L, CSNK2A1, CSRP1, CSTB, CSTF2T, CTH, CTNNA1, CTPS1, CTSB, CTSD, CTTN, CUTA, CYB5R3, CYC1, CYCS, CYFIP1, CYRIB, CZIB, DAB2, DAD1, DARS1, DBI, DBNL, DCTN1, DCTN2, DDB1, DDOST, DDRGK1, DDT, DDX1, DDX17, DDX21, DDX27, DDX39A, DDX3X, DDX42, DDX5, DEK, DENR, DFFA, DHX15, DHX9, DIAPH1, DLD, DLST, DNAJB1, DNAJB11, DNAJC3, DNAJC8, DNAJC9, DNASE2, DNM1L, DNM2, DOHH, DPP3, DPYSL2, DPYSL3, DSTN, DTYMK, DUSP3, DYNC1H1, DYNC1I2, DYNC1LI2, DYNLRB1, EBNA1BP2, ECH1, ECHS1, ECI1, EDC4, EDF1, EEA1, EEF1A1, EEF1B2, EEF1D, EEF1E1, EEF1G, EEF2, EFHD2, EFTUD2, EHD1, EIF1, EIF1AX, EIF2A, EIF2S1, EIF2S2, EIF2S3, EIF3A, EIF3B, EIF3C, EIF3D, EIF3E, EIF3F, EIF3G, EIF3H, EIF3I, EIF3J, EIF3L, EIF4A1, EIF4A3, EIF4B, EIF4E, EIF4G1, EIF4G2, EIF4H, EIF5, EIF5A, EIF6, ELAVL1, ELOB, ELOC, EMC2, EMD, ENO1, ENO2, ENOPH1, ENSA, EPB41L2, EPHX1, EPRS1, EPS15L1, ERC1, ERH, ERLIN2, ERO1A, ERP29, ERP44, ESD, ESYT1, ETF1, ETFA, ETFB, ETHE1, EWSR1, EZR, FAM114A1, FAM120A, FAM50A, FARSA, FARSB, FASN, FAU, FEN1, FH, FHOD1, FIP1L1, FKBP10, FKBP15, FKBP1A, FKBP2, FKBP3, FKBP4, FKBP8, FLII, FLNA, FLNB, FLOT1, FLOT2, FN1, FSCN1, FTH1, FTSJ3, FUBP1, FUS, FXR1, G3BP1, G6PD, GADD45GIP1, GANAB, GAPDH, GART, GBA1, GBE1, GDF15, GDI1, GDI2, GET3, GFPT1, GFPT2, GIGYF2, GIPC1, GLG1, GLO1, GLOD4, GLRX, GLRX3, GLRX5, GLUD1, GMFB, GMPPA, GNAI2, GNAI3, GNB1, GNG12, GNPDA1, GNS, GOLGA2, GOLGA3, GOLGA4, GOLGB1, GOLM1, GON7, GORASP2, GOSR1, GOSR2, GOT1, GOT2, GPD2, GPI, GPNMB, GPS1, GPX1, GRB2, GRIPAP1, GRPEL1, GSDME, GSN, GSR, GSS, GSTK1, GSTO1, GSTP1, GTF2F1, GUK1, GYS1, H1-10, H1-3, H1-5, H2AC14, H2AC6, H2BC14, H3C15, H4C1, HADHA, HADHB, HARS1, HDGF, HDLBP, HEBP1, HEXB, HGS, HINT1, HINT2, HK1, HK2, HMGB1, HMGB2, HMOX1, HNRNPA0, HNRNPA1, HNRNPA2B1, HNRNPA3, HNRNPAB, HNRNPC, HNRNPD, HNRNPDL, HNRNPF, HNRNPH1, HNRNPH3, HNRNPK, HNRNPL, HNRNPM, HNRNPR, HNRNPU, HNRNPUL2, HP1BP3, HPCAL1, HPRT1, HRAS, HSD17B10, HSD17B12, HSD17B4, HSP90AA1, HSP90AB1, HSP90B1, HSPA13, HSPA1B, HSPA4, HSPA4L, HSPA5, HSPA8, HSPA9, HSPB1, HSPBP1, HSPD1, HSPE1, HSPH1, HTRA1, HUWE1, HYOU1, IARS1, IARS2, IDE, IDH1, IDH2, IDH3A, IFI16, IGBP1, IGF2BP3, IGF2R, ILF2, ILF3, ILK, IMMT, IMPA1, IMPDH2, INF2, IPO4, IPO5, IPO7, IQGAP1, IST1, ITGA3, ITGA5, ITGB1, JPT1, KANK2, KARS1, KHDRBS1, KHSRP, KIF5B, KLC1, KLC2, KPNB1, KRT1, KRT10, KRT9, KTN1, KYNU, L3HYPDH, LAMP1, LAMTOR1, LAMTOR2, LAMTOR5, LAP3, LARS1, LASP1, LCP1, LDHA, LDHB, LETM1, LGALS1, LGALS3, LGALS3BP, LIMA1, LIN7C, LMAN2, LMNA, LMNB1, LMNB2, LONP1, LPP, LRP1, LRPAP1, LRPPRC, LRRC47, LRRC59, LRRFIP1, LSM2, LSM3, LSM8, LSS, LTA4H, LUZP1, LYAR, MACF1, MACROH2A1, MANF, MAP1A, MAP1B, MAP1LC3B, MAP4, MAP7D1, MAPK1, MAPK3, MAPRE1, MAT2A, MATR3, MAVS, MCM2, MCM3, MCM4, MCM7, MCRIP1, MDH1, MDH2, ME2, MESD, MGST1, MIF, MIX23, MLEC, MLPH, MMP14, MMP2, MRPL11, MRPL12, MRPL40, MRPL43, MRPL47, MRPL50, MRTO4, MSN, MT-CO2, MTDH, MTHFD1, MTPN, MTX1, MVP, MYBBP1A, MYG1, MYH9, MYL12A, MYL6, MYO1C, MYOF, NAA10, NAA15, NACA, NAMPT, NANS, NAP1L1, NAP1L4, NAPA, NARS1, NASP, NAT10, NCEH1, NCSTN, NDRG1, NDUFA12, NDUFA2, NDUFA5, NDUFA7, NDUFA8, NDUFAF2, NDUFB10, NDUFB3, NDUFB4, NDUFB8, NDUFS1, NDUFS2, NDUFS3, NDUFS5, NDUFS6, NDUFS8, NDUFV2, NHERF1, NIBAN1, NIBAN2, NIT2, NME2, NMT1, NOL3, NOLC1, NONO, NOP16, NOP2, NOP56, NPC1, NPC2, NPEPPS, NPM1, NQO1, NR3C1, NRDC, NSF, NSFL1C, NT5E, NUCB1, NUCB2, NUCLEOLIN, NUDC, NUDT21, NUDT5, NUFIP2, NUMA1, NUP214, NUTF2, OAT, OCIAD1, OCIAD2, OGFR, OPA1, OTUB1, OXCT1, OXSR1, P4HB, PA2G4, PABPC1, PABPC4, PACSIN2, PAFAH1B1, PAFAH1B3, PAICS, PAK2, PALM2AKAP2, PARK7, PARP1, PARVA, PBDC1, PBXIP1, PCBP1, PCBP2, PCMT1, PCNA, PDAP1, PDCD10, PDCD5, PDCD6, PDCD6IP, PDHB, PDIA3, PDIA4, PDIA6, PDLIM1, PDLIM5, PDLIM7, PEBP1, PEPD, PES1, PFDN1, PFDN2, PFDN5, PFDN6, PFKP, PFN1, PFN2, PGAM1, PGD, PGK1, PGLS, PGM1, PGRMC1, PGRMC2, PHB1, PHB2, PHF5A, PHGDH, PIR, PITPNB, PKM, PLD3, PLEC, PLIN3, PLOD2, PLS3, PML, PNN, PNPO, POLDIP3, POLE3, POR, PPA1, PPFIBP1, PPIA, PPIB, PPIL3, PPM1F, PPM1G, PPP1CA, PPP1CB, PPP1R12A, PPP1R12C, PPP1R14B, PPP1R18, PPP1R7, PPP2CA, PPP2R1A, PPP2R2A, PRDX1, PRDX3, PRDX4, PRDX5, PRDX6, PREP, PRKAR1A, PRKAR2A, PRKCA, PRKCSH, PRKDC, PRMT1, PRPF19, PRPF3, PRPF4, PRPF40A, PRPF8, PRRC2C, PSAP, PSAT1, PSMA1, PSMA2, PSMA3, PSMA4, PSMA5, PSMA6, PSMA7, PSMB1, PSMB2, PSMB3, PSMB4, PSMB5, PSMB6, PSMB7, PSMC1, PSMC2, PSMC3, PSMC4, PSMC5, PSMC6, PSMD1, PSMD11, PSMD12, PSMD13, PSMD14, PSMD2, PSMD3, PSMD4, PSMD5, PSMD6, PSMD7, PSMD8, PSMD9, PSME1, PSME2, PSME3, PSME3IP1, PSPH, PTBP1, PTGES3, PTK2, PTPN12, PTTG1IP, PUF60, PUM1, PXN, PYGB, QKI, RAB11B, RAB14, RAB18, RAB1A, RAB1B, RAB27B, RAB2A, RAB32, RAB5C, RAB6A, RAB7A, RABEP2, RAC1, RACK1, RAD23B, RAI14, RALY, RAN, RANBP1, RANBP2, RANBP3, RANGAP1, RAP1B, RAP2B, RARS1, RBBP7, RBM10, RBM14, RBM26, RBM28, RBM3, RBM39, RBM4, RBMX, RBX1, RCN1, RCN2, RDH11, RDX, RECQL, REPS1, REXO2, RHOA, RNH1, RPA3, RPAP3, RPE, RPL10, RPL10A, RPL11, RPL12, RPL13, RPL13A, RPL15, RPL17, RPL18, RPL18A, RPL19, RPL21, RPL22, RPL22L1, RPL23, RPL23A, RPL24, RPL26, RPL27, RPL27A, RPL28, RPL3, RPL30, RPL31, RPL34, RPL35, RPL35A, RPL36, RPL37A, RPL38, RPL4, RPL5, RPL6, RPL7, RPL7A, RPL8, RPL9, RPLP0, RPLP1, RPLP2, RPN1, RPN2, RPRD1B, RPS10, RPS11, RPS12, RPS13, RPS14, RPS15A, RPS16, RPS17, RPS18, RPS19, RPS2, RPS20, RPS21, RPS24, RPS25, RPS26, RPS27, RPS27A, RPS27L, RPS28, RPS3, RPS3A, RPS4X, RPS5, RPS6, RPS7, RPS8, RPS9, RPSA, RRAS, RRBP1, RRP1, RRS1, RSL1D1, RSU1, RTCB, RTN4, RTRAF, RUVBL1, RUVBL2, S100A10, S100A11, S100A16, S100A6, SAFB, SAMM50, SARNP, SART1, SCAMP3, SCP2, SDCBP, SDHB, SEC13, SEC22B, SEC23A, SEC23IP, SEC24C, SEC31A, SEPTIN11, SEPTIN7, SEPTIN9, SERBP1, SERPINB1, SERPINE1, SERPINE2, SERPINH1, SET, SF1, SF3A1, SF3A3, SF3B1, SF3B2, SF3B3, SFPQ, SFXN1, SFXN3, SGTA, SGTB, SH3BGRL, SH3BGRL3, SH3GL1, SH3GLB2, SH3KBP1, SHMT2, SKP1, SLAIN2, SLC1A5, SLC25A13, SLC25A3, SLC25A5, SLC3A2, SLIRP, SLK, SLTM, SMARCA4, SMARCC2, SMC2, SMS, SNAP23, SNAP29, SNAPIN, SND1, SNRNP200, SNRNP70, SNRPA, SNRPB, SNRPD2, SNRPD3, SNRPE, SNRPF, SNU13, SNW1, SNX1, SNX2, SNX3, SNX5, SNX6, SOD1, SOD2, SON, SORD, SPAG9, SPR, SPTAN1, SPTBN1, SQOR, SQSTM1, SRI, SRM, SRP54, SRP72, SRP9, SRPRB, SRRM2, SRSF1, SRSF11, SRSF2, SRSF3, SRSF6, SRSF7, SRSF9, SSB, SSBP1, SSR1, SSR4, SSRP1, ST13, STAM, STAT1, STAU1, STIP1, STK24, STMN1, STOML2, STRAP, STUB1, STX12, STX16, STX7, STX8, STXBP1, SUB1, SUCLG1, SUCLG2, SUMO1, SYAP1, SYNCRIP, TAGLN2, TALDO1, TARDBP, TARS1, TAX1BP3, TBCA, TBCB, TCEA1, TCERG1, TCOF1, TCP1, TFAM, TFG, TFRC, TGFBI, TGM2, THRAP3, TIMCC, TIMM13, TIMM44, TIMM8A, TIMM9, TJP1, TJP2, TKFC, TKT, TLN1, TMED10, TMED7, TMED9, TMEM33, TMEM43, TMOD3, TNC, TNFRSF10B, TOLLIP, TOM1, TOMM22, TOMM34, TOMM40, TOP1, TP53BP1, TPD52L2, TPI1, TPM1, TPM3, TPM4, TPR, TPT1, TRAP1, TRAPPC3, TRIM25, TRIM28, TRIOBP, TRIP6, TRMT112, TRNT1, TSG101, TSN, TTC1, TUBA1B, TUBA1C, TUBB, TUBB2A, TUBB4B, TUBB6, TUFM, TWF1, TWF2, TXLNA, TXN, TXNDC12, TXNDC17, TXNDC5, TXNL1, TXNRD1, U2AF1, U2AF2, UBA1, UBA2, UBAP2L, UBE2L3, UBE2M, UBE2N, UBE2V1, UBL4A, UBQLN1, UBQLN4, UBR4, UBXN1, UBXN4, UCHL1, UCHL3, UFD1, UFL1, UFM1, UGDH, UGP2, UNC45A, UPF1, UQCRB, UQCRC1, UQCRC2, UQCRH, UROD, USO1, USP14, USP5, VAMP3, VAPB, VARS1, VASP, VAT1, VBP1, VCL, VCP, VDAC1, VDAC2, VDAC3, VIM, VPS26A, VPS28, VPS35, VPS4B, VTA1, WARS1, WASF2, WASL, WBP11, WDR1, XPNPEP1, XPO1, XPOT, XRCC5, XRCC6, YAP1, YARS1, YBX1, YBX3, YLPM1, YTHDF2, YWHAB, YWHAE, YWHAG, YWHAH, YWHAQ, YWHAZ, ZMPSTE24, ZYX
